Paper: PMC11325698
Source: Rummagene, which extracts columns of genes from supplementary tables. Genes are given as human symbols even where the study used another organism, and not in the table's order.

Column: 13062_2024_Article_518.nxml-Table_2-Gene
Genes (5): COL10A1 GAPDH HEYL PPP1R14A TFF2

Column: 13062_2024_518_MOESM1_ESM.xlsx-Sheet1-Gene
Genes (23): ABI2 ACTB ACTN4 BRK1 CAPZB CD2AP CYFIP1 DSTN FLNA FLNB INF2 IQGAP1 MYH10 MYH9 MYL6 NCKAP1 PDLIM1 RAC1 RPN1 SLC3A2 SLC7A11 TLN1 WASF2
